Gene lists read by software from the paper's tables and supplementary files (Rummagene). Names were converted to human gene symbols, whatever the organism studied; row order is not kept.

Genes (2401): IER3, DNM1L, GNE, ZC3H12A, APOB, LAMP3, LIPA, YWHAZ, SPX, RPS21, ZNF331, P3H1, SEC16A, GSTK1, MARCHF5, SGPL1, TARS1, EIF3H, SCARB1, RPS2, BID, YWHAQ, DNM2, NPHS2, MATR3, PRKDC, TOLLIP, PPP1CB, SIAH2, RNF26, TMEM238L, STYXL1, SGPP2, RSAD2, ARCN1, DAXX, MYRF, USP35, RAC1, UBE2D3, NCOA3, RAB27A, UMOD, TMEM43, FAS, IDH1, PRMT1, CASP9, EZR, CNP, RNF152, HMOX1, SPARC, DYSF, TSC22D3, TOX3, PDIA2, GTF2I, GBA1, UBE2S, PIGK, INS, RUVBL1, RPLP0, RACK1, CUL3, CAPNS1, SPTLC1, AMFR, CDC37, PRPH2, CYP2E1, SNRPD3, RNF13, PPIL1, HRAS, CSE1L, RTCB, PCSK9, EMC7, ZCCHC3, PDE4B, HDGFL2, CCT4, CCDC88A, HDAC2, RPS19, CERT1, SLC6A2, ANKFY1, SDF2, CNBP, YWHAH, GLO1, UBAC2, PAFAH1B2, SRSF7, ACTL6A, SERP2, STAT1, PPIA, BYSL, TRAP1, GADD45GIP1, H1-6, GZMK, ARG1, XXYLT1, HSPA9, CASC3, GRINA, SIRT3, AREG, PRKN, CALHM1, PKD1, ADNP, GLT8D1, CEL, HSP90B1, KLRK1, DLG1, RFC1, KPNB1, STT3B, ENAM, PRKAB1, KAT5, GADD45A, SPHK1, PTGER2, CISH, TPR, UBE2G2, UBR4, MMP3, PRKCA, NCAM1, PPP1R14D, USP7, CLCC1, VWF, CDC42EP1, DHDDS, EIF4G1, MDH1, SLC30A5, ATG13, SGPP1, WASF3, TAF10, GRIN2A, EXOSC9, PROC, SFTPA2, CAD, MTTP, DRD3, ADRM1, SLC4A11, RPS18, NELL2, THBS1, FAF1, PIK3R2, S100A8, CCL8, FLAD1, SELENON, C1QTNF3, POLG, RPL36A, TTN, GCH1, ARL8B, MT1E, LARS2, RPS6, AK1, ELOVL5, RBP4, HEATR3, NR1H4, SEPTIN4, HK2, PRKCD, KLHDC10, DYRK1A, PSME3, UBE3A, SH3GL1, FLYWCH2, WNT5A, EIF4B, PNO1, HERPUD2, RPL35, LONP1, HSPA8, H2AC21, IFNB1, PSAT1, RPL39, SIRPA, UBQLN2, RHEB, FITM2, STAU2, AARS1, PIGR, ATP2A3, SPTLC2, SACM1L, PTX3, TNFAIP3, MAP4, EIF3E, KCTD12, SLC2A4, TOR1AIP2, FBXO27, TFE3, SLC8A2, RNF168, PSEN1, IGF2BP3, GIP, FGFR4, DYRK1B, PICALM, ALG1, MAP1LC3C, TSPYL5, NGF, ATP5ME, CPOX, RPL23, SRRM1, COL6A2, XTBD1, NUP133, ATP6AP2, GRM3, CCL2, PSMA6, BMP2, TRIM68, PRRC2A, TP53RK, DHX9, CASP4, RYR3, HKDC1, ZC3HAV1, ERN1, FKRP, ESR2, CA4, ERAP2, EXOSC1, UXT, EXOSC6, POP1, NAPA, PPP1R3B, U2SURP, HSPA1L, APP, TAPBP, MX1, P2RX7, CFAP20, PPP1R9A, PIK3CG, MAP2K2, AKR1B1, SUPT20H, NONO, STARD4, NFYA, ANGPTL8, CEBPG, PON2, NME1-NME2, MAP1LC3A, MGP, CHRNE, SNRPB, PSMA3, RTN3, CSDE1, IFNA1, NAT10, OSTN, SELENOP, QPCTL, ALDH1B1, WNT3A, CALCB, TNFSF10, STIM2, SRI, DNAJB11, TMEM131, BACH1, S100A9, EHMT2, ATP2A2, AHR, TMEM117, PDCD6, SERPINB4, NFYB, ERCC8, PARP8, LACC1, TEAD3, PML, PITRM1, CAND1, DDOST, TUBB4B, MBTPS1, PROS1, MSTN, CD274, RPL3, AKAP8, FBXO17, CAMK2G, PPP2R1A, JAGN1, SIAH1, LYN, GPR78, FAH, MYL6B, CRELD2, FNDC5, PPP1R15A, TRIM25, MRPL19, ATG4B, SERPINH1, TAF5L, FOXO6, ATF2, CTRC, RTCA, WDR82, GRK2, TRPV6, JKAMP, ADM2, MSBP1, ERG, EIF2B1, PABPN1, ENO1, PRDX3, LMNA, PSMD6, CCT6A, RBMX, HDAC1, ABCA7, EOGT, DLG3, TAGLN2, RPS20, SLC31A1, ST3GAL4, CLPTM1L, SF3A2, EEF2, WFS1, TMUB2, CYP2C19, SP1, UBR3, PHGDH, BBS4, PRKCI, ACO1, CAV1, PFDN1, HSPB2, MRPL52, ATF3, GRP, CEBPB, CD40, PTPN1, FAM8A1, DGAT2, TNFSF13, TMEM258, CAPN5, NBN, DAB2IP, PPIF, SLITRK4, MAN2C1, PPP1R3G, ATXN7L3, CXCR3, HOXB9, INSIG1, CST3, PDIA5, IER3IP1, CBS, DUSP10, SKAP2, YIPF3, CYBA, EIF3C, CPEB4, B2M, SMG1, HEY1, DDIT3, UGGT1, NFX1, COG5, TADA2B, PIK3R4, UGT1A9, SGK3, CYP2B6, CRH, IRF4, DDI2, EIF2B2, ILF3, COPB2, TEX2, TRIP13, LEP, RYR1, RHBDL3, HERPUD1, SLC30A8, SUCNR1, SRF, ZXDC, CLSPN, JUP, PLA2G6, COX6B1, PPP1CC, USP39, TRAM1, RHOA, FASN, SEPTIN5, MSI2, IL12A, MIF, FKBP8, HNRNPUL1, NFIC, H2AZ2, RAB14, TOR1A, MIOX, RAB6A, TEX264, UBE4B, PRDX1, DERL2, HRK, AP3M1, RASGRF2, GPR4, DDX39A, MAN1B1, MYOCD, BCL2L15, CUL5, ATF6B, WBP11, TXN, MRPS18B, IFI6, MFN2, AGXT, TGFB3, PCDH20, EIF2B4, CSNK2A1, CDV3, SLK, CETP, PIM2, CARD9, TRPC6, TRB, CLOCK, TPT1, NDRG1, DHCR24, RPL6, PGAM5, PFKFB3, AGTR1, TXNRD1, CCND3, CXCL2, SPTAN1, TNFAIP6, CASP3, ATF6, DKK1, EXOSC5, CSNK1A1, CASP8, MAP2K1, RPN2, SREK1IP1, PLIN3, TAOK3, EVC, PLS3, EDEM2, EGLN2, UACA, TTLL6, UBE2J1, MFSD2A, CDKN1B, ARRB1, GABARAPL1, LGR5, VHL, GCLC, LARP7, GPD2, COPS5, PRKAA2, PPP1CA, GPR85, RNF185, DNAJB2, GLA, KRT14, FOXO3, TAF6L, GANAB, BCAP31, MAPRE1, CXCR1, SIRT4, KAT2A, EDEM3, DDX5, NF2, SNRNP40, RPL34, RPS16, DIO2, HSD17B4, ATP13A2, LPCAT3, RPS27, WLS, MAPT, ARFGAP2, YAP1, ARHGDIA, RAB1A, KLF15, PSMC4, SFTA3, CRKL, TTLL12, RRP1, IFNL4, CXCL1, SLC1A5, CXCL5, SART3, FN1, ALYREF, EPG5, HSF1, PPP1R8, ELANE, TFG, TUSC3, ABCB7, SHH, UBE4A, RBP3, TLR4, FAP, RHBDD2, CASP2, LAPTM4A, KCNN4, TXNDC12, FADS1, NDFIP1, IL1B, YIPF4, IL1R1, FURIN, KRT5, VMP1, SBDS, IRGQ, GPC3, RPL7, TM9SF4, EPM2AIP1, GDI2, ATG2A, TRIB3, BLOC1S1, TERT, SOD1, GJB2, SIRT6, IL15, FTL, PTRH2, MGAM, SIRT7, ZACN, FKBP9, FAF2, CDK5RAP3, CHRNA7, CDH3, CAMK2B, GNPDA1, ACOX2, LEPR, LMAN1, NDUFS4, CYP2A6, HNF4A, NIBAN1, SAA1, PPP2CA, BRCA2, NR1I2, FGF23, TRIM59, SGK1, IL10RA, RNF121, TBL2, TMUB1, GNAI1, PSMD8, GPAA1, EIF2S2, DNM1, TF, TRPA1, PNLIP, SERPINA1, REG1A, ENAH, BIK, PIK3C3, DEGS1, MTMR14, KLF6, TARDBP, SENP3, RECK, TXNDC17, ACTN1, ESD, SHC1, VDAC2, CCN1, NFE2L2, NUS1, USP19, RPS13, HDLBP, TAF6, DFFA, CALB1, COL6A3, UBXN10, DHX30, SIL1, ACSL3, RAB1B, HIPK2, XIAP, ABCG1, CCDC170, RPAP2, TAF9, ATAD3A, SMARCA5, SREBF1, IL23A, ZFYVE27, IL24, NUCB2, CCDC47, LGALS1, TMEM33, TUBB4A, RPL5, PPP1R12C, CPSF1, RAP1GDS1, CCT3, ERAP1, PITPNB, TMBIM6, CAVIN2, STAT6, GIMAP5, BHLHE40, GSK3A, GH1, DERL1, DDIT4, PPARD, ACTA1, TGFB2, SAR1A, METTL14, CLPB, MYBBP1A, MRPS28, FBXO11, BFAR, TFRC, NOTCH3, NMI, EIF2AK4, PPP1R3D, TUBB, MAGEH1, DAPK1, EP300, APLN, ALK, MAPK9, SPHK2, PAWR, PTPN2, PPP1R1C, IRAK4, MAGOH, ASGR2, POSTN, SEPTIN7, TMTC4, MAPK8, ERBB3, COIL, RPS15, PARN, RYR2, ANXA7, IDE, RPA1, PDX1, SLC7A1, PRKAA1, CHM, ABCG2, TMEM100, BSG, ROS1, STAU1, TMTC3, EIF5, ATP5MC3, FUS, BZW1, FABP5, HTT, BAG3, CREBBP, AUP1, VIL1, PEBP1, EIF3L, RCE1, COLEC10, RCN1, PSMB1, CAPN1, SVIP, MMP13, MYO1C, RNF114, MUC2, CHKA, WEE1, ID1, GFER, BAG1, TOM1, BIRC2, EXOSC2, NR5A2, LMNB1, ALS2, MARCKS, TMEM94, ERO1A, NUDC, SPP1, VDAC1, TGM2, FAM120A, ATG14, KAT6B, BACE2, CDKN2A, ANP32A, MT-ATP6, CARM1, NPLOC4, H2BC3, MAPK8IP3, OLR1, UCP2, GSR, RNF103, PRKCG, SERINC3, RBM39, PHLPP1, TRAF6, RPL18, MAP2K4, PSMB3, SMAD3, HTRA1, SUCLG1, IFNAR1, GATAD2A, HSPA13, AKR1C2, GALNT6, MYH9, SELENOS, COLEC12, ATG12, SCD5, PCSK6, USP5, DMP1, DKK3, NCEH1, DKC1, PLK2, C1GALT1C1, ARID1A, COASY, TH, SLC40A1, HNRNPC, CGRRF1, CLIC1, ARRB2, COL1A1, FBXO44, ANP32B, CHAC1, RNH1, EIF2B3, VPS45, VDR, LDHA, BGN, DEK, TMED4, VCP, CCL20, IFNG, CRBN, RAF1, ANKS4B, SLC15A4, CHI3L1, TRIM21, DSG4, BNIP1, PORCN, PURA, PSMD10, PIK3R1, RDH12, ALB, TAF2, A2M, SAFB, DDX39B, UBXN6, USP13, EDN1, CDKN1A, BMP6, OIP5, VPS13B, HSPA1B, RUNX3, TANGO2, CDK2, CHAC2, PPP1R13B, H2AX, SNTA1, STX17, SRXN1, PRF1, RPL15, DNAJB9, HIF1A, RRP12, GRPEL1, SEC62, HSPD1, EIF1, SQSTM1, RABL6, TAF12, FCN3, SLC39A13, PPP1R3E, TBX21, SHMT2, FOXO1, GBA2, RAB9B, DGAT1, PSMD9, CALCA, STT3A, TRADD, IL2, ATP5F1A, VEGFA, TADA3, INSR, SUCLG2, LRRK2, PTCD1, PARP16, ZMPSTE24, FNDC3B, NUPR1, GAK, AIFM1, CFP, RPS11, PDCD4, UCP1, ALOX15, UFL1, PARP1, EPHB4, RIF1, TPM1, EPHX1, ATP6V1F, MAGEA3, WNT16, DROSHA, CTSD, EEF2K, YY1, UGGT2, BDNF, SENP1, WBP1, SGTA, FBP1, FBXO6, RBM14, RNF183, KCNJ11, MRPS31, CCL5, KHK, HTRA2, CGAS, TIA1, RESP18, TOP1, SRPX, CREBRF, POMGNT2, SYT13, RRS1, CSTA, IRGM, WDR77, RELA, RPL19, NFKB1, PCYT1A, TFEB, RUVBL2, IGF2BP1, CAMP, PPP1R14B, HAS2, DNAJC12, CTR9, PFN1, OCIAD2, RUNX2, FGF1, ATG5, FBXO32, SF1, ALG2, ELAVL4, CNGA3, SREBF2, ROCK2, STAT3, PDGFA, USP22, TG, MYL6, MAP4K4, OPTN, ERLIN2, LMO7, PPT1, SNRNP70, QNG1, MPZ, JAZF1, DDX21, TPRKB, NUCB1, SCD, IFNAR2, NNAT, PPP1R7, RUBCN, PCBP2, EIF1AX, SEC23B, HDAC9, NOX1, BAG6, PKM, SUMO1, KL, MANF, IL17A, ERN2, NBAS, CLTC, EPHX2, AKR1A1, PGK1, APAF1, AQP11, APC, EXOSC4, LYZ, EXOSC7, LRRFIP2, MBOAT7, PSMC5, NFKBIZ, ELAVL1, MTHFD1, IL22, WTAP, G6PD, FGF21, GBF1, ERMP1, IBTK, ANXA3, COL4A1, DELE1, PPIB, MAP1A, BAG5, MAGI1, GPHN, MCCC2, RETREG3, DLG4, TMEM259, ACBD3, BIRC3, WRN, STX18, MAP3K20, PSPC1, CHRM3, PCSK1, STK38, VCL, ACAT2, HCRT, RNF186, CD36, YBX1, PHB2, YIPF5, HAS3, ASNS, LGALS3, GFPT1, MCL1, PLA2G4A, APPL1, CREB1, NCK2, BBC3, KEAP1, HP, RCN2, PPP1R16B, BAG2, SRP54, RPLP2, SRSF9, MLXIPL, CCDC88B, H4C16, MYOC, CNR1, LBR, IKBIP, BHLHA15, VAPB, KLF11, RABEP1, CBY1, CEBPD, FOSL2, CREB3L3, PRPS2, CDK5, DSPP, PARP6, REL, MTHFR, ELAVL2, TMEM214, ASB7, S100A7, YWHAG, COPB1, ZNF622, CCPG1, NT5DC1, CCNA2, CXCR4, ALDH3A2, ZBTB38, TUBB2A, SCYL1, UBA5, GJB1, CAST, RAI14, LECT2, RBX1, LSG1, CCDC6, STARD7, PCK2, AFP, SNRPA1, RPL26, REEP5, STK26, TCP1, HAMP, CCN2, PDIA3, TAOK1, RPL27A, ERP27, TACC3, NR5A1, RUNX1, EIF2AK2, NTRK1, CTSC, PIEZO1, NRG1, ALDH9A1, GPR39, IGF2, APOL1, BNIP3, SLC12A2, PSMB6, CTSB, BRIX1, LRRC59, UBE2D2, TLR10, TAB3, TNFRSF10A, HNRNPR, TEX10, KCNJ8, TP73, BRSK2, IGFBP2, UQCRFS1, UBXN4, CASP7, UBE2J2, AIFM2, BCL2L10, BABAM1, LDHB, FAM3A, CAVIN1, UBXN1, SPOP, CDK6, POTEE, SLC8A1, ACLY, SERPINB1, NASP, TTC17, OS9, CXCL12, CCL7, PLOD3, GPX1, PRPF8, SELENOK, UPF1, GABRG2, TFAP2A, CFTR, ELOB, MAP1S, DDX3Y, ENC1, DAD1, UCN, MTDH, TOR3A, POR, EPM2A, PGAM1, OMA1, HMGA2, GSTP1, EIF3M, NUCLEOLIN, PRPS1, APBB1, SEC61B, MAP2K3, H1-5, GLT8D2, CD109, USP15, WDR45, BATF2, CRELD1, FOXJ2, GCN1, PIGBOS1, KIF27, SSR3, CDA, ADAMTS5, ERBB2, NINJ1, PPP1R2, PITX2, PON3, ITPR3, SUPT20HL1, GRN, IRS2, KLK4, ATXN7, ACE2, RHBDF1, RPL30, TLR9, PA2G4, UBA1, IL36A, EIF5A, TRPM2, NMNAT2, PON1, SDF4, PDZD8, STK25, ABCC1, MSRB1, PIK3CD, F2, NGLY1, EIF3A, TBCB, SNCAIP, GSPT1, NCR1, MTOR, EDEM1, FLT1, TCF7L2, CSF3R, RPL7A, TBK1, CGA, TWIST1, STMN1, HPRT1, RNF5, HSD11B1, CAP1, KCNJ5, ORMDL3, TNFRSF12A, RARA, CLIC4, CLU, NOTCH1, HARS1, CIRBP, PPP2R2A, NR0B2, RINT1, PSMD14, SLIRP, SLC27A4, PPP2CB, H1-3, COL2A1, MYC, AHCYL1, OPA1, SF3B3, AGT, CLGN, PDCL, ATXN3, EMC1, CUL4B, STRAP, COPG1, TXNDC11, TCOF1, BRAF, AK2, COL4A3, C1QBP, YTHDF3, HNRNPF, TMEM129, CFLAR, ITPR1, SGF29, PEF1, NOL3, FYCO1, PPP2R2B, RFK, H1-1, HSP90AB1, RAB21, APEH, ABCA1, STUB1, MYH10, RPS6KA1, CS, ABL1, RPS28, USP9X, GPAT3, SEL1L2, UFD1, CXCL8, PRDX4, SYNCRIP, EGFR, RCN3, LAMP1, SLC30A3, EGR1, GSTO1, APOA1, BACE1, PHPT1, TUFM, RPN1, VMA21, NCK1, SLC30A2, HEY2, DHCR7, CREBZF, DBT, PRDM2, C9orf72, LYAR, RAMP2, CARD14, CTCF, KDELR1, RRBP1, TSN, TP63, AIMP1, PNLIPRP2, MALT1, SLC30A6, SERPINB5, RPL4, BRCA1, ATP7A, PSMA5, USP10, RNF139, CRTAP, PLP2, TIMM13, DUSP5, SLC6A3, MSI1, ACACA, DNASE1, RO60, ALOX5, XAF1, PROKR2, WWOX, CASP1, IGF1, PEX13, CBX3, EIF5B, DERL3, STC1, RPL24, NLRX1, POLR3K, HDAC3, GORASP1, SDF2L1, FCRL4, CASP6, TREH, CES2, TNFRSF10B, MARCHF6, AGR3, ZDHHC6, DDRGK1, DAPK3, FUT4, TAF4, ALDOA, VLDLR, NPY, SEC61A1, SUPT3H, DISC1, ASS1, CREB3, SLC37A4, ENY2, USP34, ZNF638, SLC22A13, CASP5, EIF4EBP1, RPS27A, MAN1A2, CUL1, SMG8, CA2, C1QTNF12, POLR1C, FGF19, H6PD, UBTF, TIMP1, BACH2, GSK3B, UBXN8, RPS15A, TMEM67, PLK1, PMAIP1, SAFB2, MINPP1, PLXNC1, UBE2I, AKR1B10, UBE3C, UBC, PARK7, HFE, MED25, PFDN2, TULP1, CHUK, SEC31A, ATF5, IL38, SRP19, PSMB2, BRD4, TP53, GPX8, CAPN2, MSN, HNRNPD, ATF1, APRT, TLR3, HLA-C, GPR37, PSMC6, TAB1, SCAMP5, MYH6, CALU, CAMK2A, EBP, ENDOG, CORIN, CTNNB1, PSEN2, KHSRP, CEMIP, KLC1, NSFL1C, DNAJA2, AGR2, SOCS3, MRPL2, ACTB, ASL, KCNE2, ASPH, MMP9, TRDMT1, NFYC, P4HB, ERVW-1, RPA3, CEBPA, PLAGL2, MSRB3, PTP4A1, APMAP, IL6ST, SUPT7L, SERPINB7, MDM2, MPST, PLP1, GDF15, SUMO2, TMEM38B, PIGS, H1-2, EPAS1, PSMB5, TBX2, SMARCC1, DPH5, PSMD1, RPL14, SLC25A4, ECPAS, ZFAND2B, MAGED1, RARRES1, KDM4B, PDIA4, SRP9, SERPINC1, FICD, ROCK1, SSR2, PPP1R12A, SEMA4A, SRC, GPAT4, AR, RBM3, LRBA, ABT1, SCYL2, NME1, SRP14, TRPM7, FADD, CYB5R4, TTF2, PLN, ABCE1, GET4, PABPC1, EIF3B, SNCA, IL33, HSPB1, HMGB1, GRK3, ATG4A, TAF8, NIPSNAP2, HSPA4, DPAGT1, EEF1G, ATP2C1, UCHL5, EEF1A2, USP14, RAD23B, PPP3CA, IRS1, GALNT2, ATP2A1, POMT2, DHRS7, DDX41, SFPQ, FUBP1, FLNA, YTHDF1, HLA-B, IL10, EIF2A, CYLD, PPA1, SMN1, BOK, NCOA1, SLFN11, STIP1, SERPINF1, CHST6, ARMCX5-GPRASP2, NUDT5, OSBPL8, DIS3, SPTSSA, CCND1, QRICH1, FOXA2, C3orf70, EHD4, DCP2, KLB, RRM1, TRPC3, BECN1, ERP29, PSMG1, MYO7A, YOD1, EIF2AK3, AKR1C1, ZNF91, NACA, SMARCC2, ATG10, HPN, AFF4, ALDH2, GUCY2C, RSPO2, SPRN, ILF2, TM7SF3, PINK1, DNAJC10, FCRL5, PSMA7, SMPD1, UBA52, ABHD10, POMC, HNRNPA1L2, NBR1, NOX4, RPS6KB1, SEC22B, ALG6, SLC30A10, FLOT1, ATR, PDIA6, IL6, TSEN54, H3C1, SLC35D4, EZH2, ATM, AP3B1, SLC45A2, TRAF2, RANBP1, MYO6, CIP2A, BPNT1, TAF5, FDFT1, CASP12, IAPP, CACYBP, PPARA, MAPK14, EXOSC8, TUBB6, RASGRF1, FOXRED2, ADAM17, FBXO7, TSLP, PDCD1, EXOSC3, SNX3, METTL3, CANX, INPP5K, GRIN2B, PPP1R1A, SHB, HNRNPK, ELOC, ANGPT2, PRKRA, TNFSF13B, PCNT, TLR7, KCNIP1, IRS4, CAV3, G6PC2, ATF4, TES, KRAS, FOXD3, KLRG1, FLII, UFSP2, NLRP3, AURKA, BANF1, C1QTNF9, DNAJB1, TLR2, ATP6V1A, ESYT1, LCN2, TOE1, HNRNPA2B1, ZDHHC1, MGAT5, AHSA1, PHLDA1, SLC25A22, TCF19, TRPV3, MPL, NEDD4L, HES1, JUN, MAPKAPK2, CDK4, EIF2B5, RRAGC, SP8, PRSS1, SAMD8, TUBB3, RPL13, CHMP4B, DLX5, NR3C1, CDC27, SIRT1, GGT1, ETFA, NAMPT, CDK1, PRDX2, DIABLO, RIPK1, SOX2, ENTPD5, CALR3, SMAD2, RAB10, RGS16, LRPAP1, LAGE3, APLNR, GPX7, NDUFAF3, CXCL10, ATP1A1, TFPI, CSTB, TOMM70, PPA2, SYVN1, BCL2L11, NPHS1, TUT1, ATG2B, HNRNPM, NPTX1, LDLR, NCCRP1, ANKZF1, WNT1, PPP1R3C, GDNF, S100A16, POFUT1, LPIN1, GZMA, BCL2, PLD3, EBI3, GLB1, FGL1, MAPK1, KLF4, CD44, IMPA1, KRT16, CBLB, CPA1, MBTPS2, RAB3GAP1, AKR1C3, SERP1, ULBP1, AGER, HMGCS1, ALDH1A1, YWHAE, YTHDF2, YWHAB, FAR1, OSGEP, UFM1, BAK1, ANXA2, DIAPH3, BCL2L1, TUG1, SNRPD2, MAP3K5, KCNN2, MET, FLOT2, RPL11, CYBB, HNRNPA1, KLF9, SRSF2, STAT5A, C6orf120, TRIM13, HSP90AA1, SQLE, MDH2, RPS6KA3, AGXT2, TMX1, RPS10, TMEM208, HSPA5, ATL3, MGRN1, SMIM14, PCNA, STARD5, RAB3GAP2, CFL1, BSCL2, DVL2, TMEM176B, TKT, PSMA1, IL12B, CDKAL1, VAMP7, SLC39A8, IL32, MAPK13, SF3A3, HM13, HSD11B2, APOH, CD81, HSD17B10, NHLRC1, SEPSECS, STC2, CCT8, MMP17, BHMT, S100P, CPE, HAX1, SLC8A3, PRDM1, PTGS2, DNAJB12, JAK2, IRF3, DNAJB14, GNLY, PCNP, STK3, AP1G2, CREB3L1, TMEM165, INS-IGF2, EIF3D, DEPTOR, MRPS6, NUDT1, NR4A1, SYNRG, RAB7A, NPM1, FCGR2B, PCMT1, DYNC1LI2, COL4A2, SERPINA12, PPP2R5C, FFAR4, NR1H3, NTPCR, TADA1, MCMBP, HLA-A, SPINK1, PPP4R1, NCOA2, KRT10, CD68, ECHS1, MAP3K7, SFTPC, GRIN1, MGST1, SEC23A, PPP1R3A, ART1, SUB1, ERCC6, RPL8, CERS6, GYS1, TIPRL, NCLN, FBXO2, CBL, NMT1, PTGES3, RALYL, PRKACA, ABCC8, CDH5, B4GALT7, LIN28B, STIM1, SEM1, CLPP, MICU1, SLC38A2, CAPZA1, SMPD4, SOD3, EMC8, PLOD2, UBB, STK11, RIC3, HNRNPAB, PSMB8, ALPL, NDRG2, GAA, MATN3, ZNF99, MYO1D, NRBF2, SECISBP2, RBM25, HPSE, MYH14, XRCC5, SESN2, MUC1, IRF1, IRAK2, COMT, NOLC1, AKT1, TCF25, PRKAR1A, CLEC4E, PPP1R14C, RETSAT, ATXN2, MAPK3, OGT, ARFGAP1, ERGIC2, ANXA5, CTBP2, NLRP1, PPARG, MMUT, C3, ERLIN1, MUC5AC, ERLEC1, LAMP2, MRPL1, RNF175, NCBP2, TBC1D1, GAPDH, IGF1R, GLOD4, NNT, GLRX3, PMM2, OXTR, PLK4, ATG16L1, HSPA1A, INHBE, ETS2, SLC2A1, BIRC5, MRPL11, NOS3, POMT1, HTATSF1, POTEF, CITED1, MRPL39, AKAP11, IL37, SNCG, CAP2, ERGIC3, NOD1, CEP85L, CREB3L2, P4HA2, EIF2S1, MAP1LC3B, TUBA1B, ADAM10, GPSM1, CPB1, AGRP, EPRS1, GNAI3, KRT19, H1-4, ETV2, USF3, COPS6, CDH1, ALOX12, BAX, TNFRSF1A, SCARA3, TXNIP, UFC1, TUBG1, SF3B5, MRPS9, LIN28A, MAGT1, HNF1A, SYS1, SEL1L, CTNNBIP1, PDK1, SMURF1, TSC1, ATG3, SEC24D, SLC39A7, SF3A1, SAE1, GABARAPL2, SND1, RHO, ADPGK, THBS4, HDAC6, IKBKB, SCAP, SHQ1, CDC20, ATE1, TRPC1, PSCA, MICA, RNF19B, PTGR1, TRRAP, UBQLN1, CD63, HADHA, CHEK2, COMP, CEMIP2, TSC2, RTN4, GLUD1, GALC, KIFC1, PUF60, G6PC3, MPRIP, PNPLA3, PSMD2, PRNP, LTV1, NOP58, BRI3BP, RIPK2, LRP1, IL7, COL10A1, GJA1, NOP56, EMD, LETM1, HADHB, SKP1, RBBP4, ROR2, MAN1A1, RPL12, USP25, PIN1, TMED2, TGM6, UQCR10, CES1, GABARAP, KCNH2, PSMG2, SFN, ALPP, ADM, GINS2, MSBP2, POMP, FGF2, IGF2BP2, NFE2L1, SET, SPECC1L, LRP1B, CRTC1, CAT, TNF, HYOU1, SSUH2, BICD2, JPH3, SLC33A1, COPZ1, ELN, RNF182, TMPO, PTPA, MRPL12, CDK5R1, RAB39B, GHRL, CYCS, OTUB1, RXRA, TTC23L, PIK3CA, WT1, DDX60L, PPARGC1A, SRSF6, MYDGF, KRT23, QSOX1, ANKRD1, MUL1, MAP1B, EEF1D, CD8A, RBM8A, UBE2N, MYH11, COPA, NOD2, BCR, JDP2, DCN, SSB, NOS2, DUSP6, YES1, NOXA1, ABCC6, FTO, RTN1, PTEN, LARP4, AHSG, RASSF5, RPL10A, GAD2, ESR1, HLA-DRB1, STAR, PPP1R15B, PRRC2C, VCAM1, MYB, KRT2, IST1, PGR, MOV10, KDR, CYP1A2, COL22A1, OSBPL5, MC1R, HMGCR, TXNDC5, CCT5, CDKN3, DDB1, HRC, PHB1, BCL10, BPNT2, SMURF2, EPO, F7, TMCO1, ATAT1, UVRAG, GALT, RPSA, CCT2, EPHA3, E2F1, MAN1C1, CKAP4, ATG9A, H2AC4, BST2, HNRNPU, SRSF3, TPI1, TTR, CDNF, MIA2, UBE2G1, FOS, CSMD1, GALE, RPL28, MAP4K2, SLC7A11, HDAC5, BAD, TRAF3, RNF213, GNL2, RPS3, DAP3, IL11, CDH2, PHLDA3, GORASP2, PREB, UBL5, DBF4, RETREG1, EIF2AK1, COPS8, RNFT1, SHBG, SP2, P4HA1, XBP1, IGFBP1, PPP1R3F, TSKU, SOAT1, S100G, OLA1, CHMP1A, KLF16, ADIPOQ, SIGMAR1, TTC27, USO1, UTS2, PPP1R14A, CALR, TRPV1, NR1H2, PHLPP2, CHERP, IDI1, NGFR, SGMS2, GFAP, WDR74, ERP44, PSMD4, TLR8, EREG, DDX3X, RNFT2, SLC1A4, FABP4, FCRL6, ORAI3, RPLP1, INSIG2, PPP1R10, PTPN11, NSMAF, MEF2A, IPO5, ATP1B1, FOXM1, VIM, TGFB1, CDIPT, EEF1A1, KPNA3, SEC63, NRAS, NQO1, ATP5MG, TMPRSS2, UCHL1, ORAI1, ANG, STING1, TNFSF11, CKB, SLC39A14, HDAC4, FCF1, RHBDD1, NR1I3, FBN1, FAM20C, KAT2B, APOE, ATG7, MAP3K14, CTH, DNAJC3, RPL22L1, EIF3F, HSPA6, PIGT, INHA, ULK1, GLP1R, UBE2D1, CCT7, FKBP4
Column: HUMU-2026-3845963-s006.xlsx-Supplementary_Table_S2-Unnamed_1

Genes (586): PDX1, NPTX1, C6orf120, MANF, EGFR, EXOSC2, ATF3, USP35, TMEM208, CASP12, AGR3, GAA, PTPN1, GPR37, BSCL2, IRS1, CAMK2G, HNRNPA1, WFS1, SMURF1, RNF183, TARDBP, JUN, NR4A1, CREB3L3, PMAIP1, CASP3, HNF4A, PPP1R16B, ATP2A2, VCP, ALK, MUC5AC, PDIA6, PRDX1, RPS10, HFE, IL1B, NFYA, BECN1, SPTLC1, NR3C1, ATP2A3, GYS1, HYOU1, SIRT1, PRPS1, CD36, TUBA1B, EEF2, AGTR1, UFL1, PPT1, SGK1, TMEM238L, IFNA1, PPP1R1C, FLT1, RYR2, IGF2BP2, HERPUD1, SOAT1, LDLR, NLRP3, DERL2, OPA1, RNF186, FKBP9, PPARGC1A, IRS2, SGPP2, RPL5, CREB3L2, SLC8A1, NR1H3, CTH, BIRC2, SDF2L1, IL22, PPP1R15A, TRPA1, EIF2AK1, ORMDL3, TFEB, CES2, TUG1, EIF4B, TMEM214, CDNF, SRI, SEPTIN4, STAR, TXN, INS-IGF2, MARCHF5, MAP2K1, FOXO1, CAPN2, PRPS2, MAPT, YY1, SERPINA1, NOX4, NFYB, SREBF2, MX1, SYVN1, PPP1R15B, SLC35D4, RPL26, PPP1R12C, GDF15, PDIA5, HSP90AA1, SCD, ABL1, PPP1R8, LEP, HSP90B1, AURKA, PPP1CC, ZC3H12A, RTN3, TP53, CEBPG, RCE1, YWHAE, EIF2AK4, UBE2J1, RYR1, FGF19, SMN1, TUBB, SLC37A4, CD274, ANGPT2, AIFM1, ATF6B, CHAC2, DNAJC3, APOL1, INS, LYN, DAB2IP, RIPK1, DYSF, CREB3, IFI6, SELENOS, WDR77, VCAM1, GTF2I, SP1, EIF2A, PIK3CG, PARK7, RAB6A, NELL2, ATF1, IGF1, PTGS2, PPP1R9A, GRINA, DIS3, SGF29, KAT6B, ATF4, MAGEA3, KHSRP, PPARA, CANX, PLP1, QRICH1, TRPC3, RAC1, LMNA, TNFRSF10A, PFKFB3, TMED4, TMEM33, PSEN1, APOE, ERP44, DDIT3, CEBPA, RETREG3, DDX3X, SEC63, TTF2, MAPK3, FGFR4, OPTN, STUB1, MAP1LC3B, CEBPD, NRAS, RNF121, MAPK14, PTGES3, BAD, HTT, NPHS1, TRIB3, DNAJC12, CTNNBIP1, SAA1, PDIA3, ADIPOQ, PNLIP, EIF2AK3, PPP1R12A, CYB5R4, FLOT1, CCDC88A, COL2A1, LRRK2, ERP27, RPN1, KLF4, PRKAA1, PPP1R3C, ERLIN2, ITPR1, MAPK8, CREB3L1, PPP1R10, ZFAND2B, BCL2, PRKN, TRAF6, SDF2, YAP1, SEC62, TRPV3, GADD45A, TRAM1, ADAMTS5, CDK4, BRAF, MGAT5, SET, PIK3R1, FOXA2, PRKAA2, LACC1, FOS, MAPK1, MYOC, EIF2B5, NNAT, E2F1, CYP2C19, COL4A1, MSTN, AQP11, NPLOC4, PPP1CA, GORASP2, TLR4, KAT2A, DNAJB11, OTUB1, CTRC, BZW1, CAMK2B, TMTC3, RPL11, POMT2, EXOSC6, TUSC3, XBP1, APP, MTOR, EIF2S1, VEGFA, CST3, RUNX3, SFTPA2, BID, SREBF1, CDK1, PARN, BCAP31, PROC, CFLAR, TULP1, FLNA, PPP1R3F, CREBZF, ATF6, ERAP2, RPS27A, ULBP1, GSK3B, IL11, FNDC5, DYRK1B, PCK2, CLU, TMX1, PCSK9, ERN1, P4HB, CDC27, RNF13, HMGB1, FABP4, TRPM2, SOCS3, IAPP, HNF1A, DYRK1A, TSPYL5, SLC38A2, STK11, CCL2, CTSB, CALHM1, TRIM21, TRAP1, USP7, CHRM3, VDAC1, SEPTIN7, CALR, CASP4, NFE2L2, PLP2, S100A16, HSPA4, PPP1CB, EXOSC9, HSPB1, PPP1R7, BIRC3, PSMD4, TERT, DCP2, NFYC, INHBE, ACLY, CHAC1, PPP1R14A, TXNIP, MMP9, CASP8, GH1, SELENOP, TOR1A, ANXA5, DNAJC10, HSPA5, TTR, SRC, IFNG, MMP13, TNF, MAP3K5, EPHX2, ERP29, BNIP1, OLR1, EDN1, ACE2, BAK1, SFTPC, PPP1R13B, TTC23L, PDIA2, ERBB2, FAP, SESN2, AKT1, DIABLO, CDKN1A, MBTPS2, AGER, PPP1R14D, STAT3, NR1H2, MET, PPP1R3A, GBA1, SIGMAR1, FKRP, HDAC6, OS9, GRP, RELA, ERO1A, RTN4, TMEM259, AGT, BAX, KRAS, DPAGT1, TNFSF10, ERGIC3, ERCC6, CDK5RAP3, IGFBP1, H1-1, TGFB1, CRELD2, SCAMP5, PPP1R14B, HTRA2, EIF4G1, RHBDD1, BAG6, PHLDA1, SEL1L, ATM, USP22, APOB, BCL2L1, NDUFS4, SSB, FICD, ARRB1, PSEN2, NR1I2, EIF5A, PTX3, CASP9, HIF1A, EXOSC4, SNCG, PDIA4, CXCL1, NHLRC1, NOD1, PARP1, HSPA8, NOS3, PON2, ABCG1, EIF2B3, TNFRSF1A, YIPF5, CASP7, MSRB3, DNAJB9, HSPA1A, ANKS4B, EXOSC5, NCK1, TMBIM6, OSBPL5, CCN1, RCN1, HCRT, TBL2, EXOSC3, HTRA1, SERP1, TMEM258, PPP1R3B, HAMP, BBC3, CFTR, MBTPS1, CREB1, PTPN2, STIM1, RTN1, AHR, KCNN4, TGM2, SLC30A5, FGF21, SLC39A14, STARD4, CYCS, TXNDC12, TRAF2, RUNX1, RAB1A, NOD2, EZH2, IL10, CXCL8, EXOSC1, ERG, HMOX1, RPA1, HERPUD2, CUL1, NUPR1, NCK2, PPARG, EPM2A, EGR1, APOA1, UFC1, CCDC88B, TMEM117, UFM1, UMOD, IL24, COL4A3, FUS, UTS2, ABCG2, PRMT1, XIAP, PPP1R3D, ERN2, RETREG1, NEDD4L, PCSK6, PRNP, FBXO6, CAV3, AGR2, LCN2, THBS1, GNAI1, BHMT, NFKB1, ALB, PPARD, PPP1R3E, KEAP1, DERL3, THBS4, EXOSC7, NIBAN1, NGF, CYP1A2, INSR, MATN3, ESR1, DERL1, CAPN5, APAF1, ARG1, PPP1R1A, SNCA, UBQLN1, RHO, LPIN1, UBA5, NDRG1, HRC, DDRGK1, SEC16A, BRSK2, MCL1, SOD1, KLF15, EIF1, EXOSC8, ERAP1, BCL2L11, MFN2, NOS2, PPP1R3G, PPP1R2, RAB9B, RRBP1, FAS, CASP2, IGF1R, CREBRF, PTPA, CCN2, SPARC, PPP1R14C, TBK1, TLR2, GDNF, IGFBP2, EEF1A1, UFD1, BOK, ENAM, IL6ST, ASNS, FAM20C, HSF1, EIF2AK2, TNFRSF10B, CEBPB, BMP2, SQSTM1
Column: HUMU-2026-3845963-s006.xlsx-Supplementary_Table_S2-Unnamed_2

Genes (696): VDAC1, BNIP1, ATP2A3, FGF21, RNF175, DCP2, USP22, HIF1A, CASP8, SELENOP, BBC3, LPCAT3, PPP1R7, RCE1, COL2A1, ADAMTS5, FOXA2, PDIA6, UBAC2, ERO1A, UTS2, LDLR, ATF6, TXN, NPHS1, RAB9B, ATP2A2, MAP1LC3B, CEBPB, PPARGC1A, DERL1, IGFBP2, DIS3, PDX1, TRAF2, ERN2, SEL1L2, CAV3, CLU, SPTLC1, CDK1, CTH, CASP2, HSPA5, PTPA, PPP1R14C, FABP4, UBE2J1, RTN3, PPP1R1A, PPP1R13B, CXCL8, VCAM1, CANX, EXOSC3, MAN1A2, SOD1, CAPN5, PARP16, RNFT1, DNAJC12, EGR1, EIF4G1, COPS5, ALOX15, HERPUD2, HTRA1, MMP9, CDNF, SELENOS, STARD4, PSMD4, SREBF2, SEPTIN7, GAA, IL10, TMX1, NOS2, ATXN3, MYOC, RTN4, CLGN, TRAM1, PMAIP1, NR1H3, ERAP1, SLC39A14, FAS, BIRC2, FGFR4, RETREG1, CREB3L1, LACC1, CYP1A2, AHR, NFYA, VAPB, CCDC47, ERG, PPP1R12A, EXOSC6, EXOSC8, TBL2, WFS1, PPP1CB, TMTC3, AKT1, SGTA, C6orf120, CD274, RCN1, AGER, RTN1, NFYB, NEDD4L, CYB5R4, FBXO44, DAB2IP, EDEM3, CYCS, CFLAR, ERAP2, SYVN1, ALOX5, PRPS1, PHLDA1, CEBPA, RACK1, CEBPD, THBS4, AGR3, EIF2AK1, ATG10, FBXO17, PSEN1, EPM2A, DERL2, SREBF1, PPP1R14D, TMEM208, PML, LRRK2, QRICH1, WDR77, S100A16, MX1, SRPX, SFTPA2, PTX3, TMEM129, SSB, SGK1, GET4, YY1, ATM, AUP1, BCL2L11, FBXO27, TMEM238L, ORMDL3, TRPV3, UBE2J2, HNRNPA1, VCP, PPP1R3G, PPARD, KEAP1, ZC3H12A, EXOSC4, CREB3L3, CES2, DNAJB11, BCAP31, CERT1, SLC37A4, MSRB3, EIF2AK4, PSEN2, EXOSC2, YIPF5, HSF1, IL24, GYS1, ESR1, CHRM3, HERPUD1, STUB1, P4HB, OPTN, GRINA, PPP1R14B, BAD, PFKFB3, ABCG2, PARK7, THBS1, COL4A1, HMOX1, HYOU1, RPS27A, FLNA, FBXO2, TGFB1, HSPA4, ARRB1, USP14, XBP1, TUBB, TRIM25, TMTC4, MCL1, EIF2AK3, RUNX1, ERGIC3, CTRC, AFF4, TRAF6, CREB3L2, IFNG, CASP4, BRAF, CYP2C19, AIFM1, IGF2BP2, HM13, RELA, CASP7, GH1, KAT6B, FAM8A1, TNFRSF10B, TRPA1, CDK4, SCAMP5, PPP1R10, TRIM21, EXOSC5, FAF2, INS-IGF2, CALHM1, KAT2A, IFI6, GTF2I, RNF103, YWHAE, PPP1R3A, PPP1CC, APOB, PRNP, NOS3, TMBIM6, SOAT1, EDEM2, UBXN1, PNLIP, RIPK1, KHSRP, BAK1, EZH2, HSPB1, NGF, TUG1, IL1B, SOCS3, RPA1, TTF2, HSP90B1, BCL2L1, MBTPS2, SEC62, NDUFS4, NCCRP1, HSP90AA1, INHBE, SMURF1, STK11, SDF2, FOXO1, NRBF2, NOX4, UBQLN1, BAG6, BHLHA15, ACE2, PSMC6, CCDC88B, TNFRSF10A, RNF121, SLC30A5, PDIA4, NCK2, SRC, PCSK9, LMNA, PTGES3, SNCG, AGTR1, CAV1, EIF2AK2, USP35, TTC23L, PPARA, AMFR, RPL5, ECPAS, FKBP9, DDX3X, MAN1C1, NPTX1, MAPT, IL11, NR4A1, UMOD, HTT, TMED2, MARCKS, LEP, PIK3CG, TTR, RNF186, USP7, CD36, BID, RASGRF1, APOA1, APOE, GADD45A, TOR1A, PLP1, IL6ST, TSPYL5, INS, ABCG1, PPP1R9A, ERN1, MAPK3, PRKAA2, DPAGT1, OTUB1, NFKB1, FGF19, SPARC, FLT1, PPP2CB, BZW1, HDAC6, NFYC, ERLIN1, CCN1, LYN, CALR3, RYR1, YAP1, PPP1R3E, GBA1, RHBDD1, PPP1R3C, FUS, SERINC3, MUC5AC, UFL1, PRPS2, PTPN2, BAX, TRAP1, NPLOC4, TXNIP, NOD2, DNAJB2, ERLIN2, UBQLN2, EDEM1, SEPTIN4, STAR, ATF3, TFEB, TERT, UBA5, PPP1R1C, UGGT1, SFTPC, SAA1, SQSTM1, RNF139, MET, TMCO1, MMP13, UFD1, IFNA1, FNDC5, CAMK2B, EIF5A, NIBAN1, PPP1R3F, GPR37, ALB, CAMK2G, HSPA1A, FOS, PPP1R2, SP1, MAP3K5, ATF4, UFM1, PIK3R2, RNF183, SLC35D4, ACLY, RASGRF2, SIRT1, ERP29, TMUB1, PIGBOS1, SEC16A, XIAP, PRKN, NLRP3, RAC1, AQP11, MBTPS1, UBXN4, TRPC3, PPP1R3D, STC2, NELL2, ABCA7, IAPP, HCRT, DNAJC10, IGF1, CASP12, SESN2, USP19, ASNS, ERCC6, PARN, OS9, TUBA1B, GDF15, FKRP, SRI, EXOSC9, POMT2, EIF1, YOD1, EIF2A, PARP1, MAPK1, RPS10, TULP1, ERP27, MAP2K1, RCN3, TLR2, SLC38A2, NDRG1, HMGB1, ARG1, LPIN1, CEBPG, MAGEA3, PPP1R16B, PPP1R15B, MGAT5, FAF1, CREB1, PPP1R12C, TNFSF10, NGLY1, UGGT2, JUN, SNCA, SDF2L1, AGT, EIF2B5, HTRA2, RAB1A, ALK, CFTR, DNAJC3, CTNNBIP1, RPL26, NOD1, AGR2, BOK, BFAR, STAT3, MAN1B1, SCD, AURKA, TRIB3, BHMT, OSBPL5, CCND1, ERLEC1, EEF2, IRS1, EIF2S1, PCSK6, SVIP, TGM2, ULBP1, KLF15, CHAC2, CDC27, MARCHF5, DDIT3, HRC, TRIM13, RYR2, ANGPT2, ELAVL4, PTPN1, GDNF, SEL1L, DNAJB9, OPA1, DYRK1B, SMN1, KCNN4, RNF5, DYSF, BMP2, CCL2, STIM1, CAPN2, VEGFA, KRAS, PPP1R3B, COL4A3, CDKN1A, TMEM33, RPL11, CASP9, SEC63, RRBP1, HFE, TNFRSF1A, ATP2A1, EDN1, NUPR1, EIF4B, APP, SGF29, FOXRED2, EPHX2, TMEM258, TBK1, ADIPOQ, MANF, PIK3R1, FAP, APAF1, PDIA3, CALR, TMEM117, UBXN8, BRSK2, PCK2, TMEM259, IGF1R, CREBZF, TMED4, BECN1, EGFR, IL22, INSR, FICD, NCK1, MATN3, PPP1R14A, CDK5RAP3, CREB3, RPN1, STT3B, GNAI1, KLF4, NR3C1, EEF1A1, NR1I2, PRMT1, MFN2, H1-1, IGFBP1, EXOSC1, TMEM67, ERP44, PPARG, PARP8, EXOSC7, PTGS2, PPP1R8, HNF1A, CASP3, PROC, MAN1A1, FCGR2B, RETREG3, TUSC3, NHLRC1, UBE4B, USP25, CREBRF, RNF13, RHO, CCN2, ANXA5, HAMP, TMEM214, APOL1, PARP6, SERP1, RNFT2, TP53, ANKS4B, MAPK8, PLP2, TLR4, IRS2, SERPINA1, DYRK1A, TNF, SEC61B, CTSB, FLOT1, UBE4A, PPP1R15A, USP13, BIRC3, NR1H2, CUL1, CRELD2, E2F1, MSTN, GORASP2, ABL1, RHBDD2, PRKAA1, SLC8A1, SERP2, NRAS, UFC1, DIABLO, HNF4A, DERL3, CST3, EIF2B3, PON2, LCN2, KCNJ8, MTOR, ENAM, GSK3B, UBXN10, ERBB2, OLR1, NNAT, RNF185, CCDC88A, ITPR1, FBXO6, MARCHF6, TMUB2, MAPK14, RAB6A, UBE2G2, PPT1, RUNX3, JKAMP, SET, DDRGK1, CXCL1, ATF6B, PDIA2, BSCL2, UBXN6, ZFAND2B, TRPM2, TARDBP, BCL2, NFE2L2, DNAJB12, PPP1CA, GRP, TXNDC12, FAM20C, PDIA5, ANKZF1, SIGMAR1, ATF1, SGPP2, SELENOK, CHAC1, HSPA8, ERMP1, PRDX1
Column: HUMU-2026-3845963-s006.xlsx-Supplementary_Table_S2-Unnamed_3

Paper: PMC13714348 (part 1 of 3)
